Source: Rummagene, which extracts columns of genes from supplementary tables. Genes are given as human symbols even where the study used another organism, and not in the table's order.

Genes (12): ANKRD2, CCAR2, CFL2, COL6A3, CRYAB, HSPA2, LMCD1, MYL6, PFKL, PRDX1, TUBA4A, TUBB
Column: jciinsight-10-194868-s073.pdf-1-Unnamed_1

Genes (13): AK1, ANXA1, COL6A1, EEF1A2, EEF2, FKBP3, HSP90AA1, HSP90AB1, HSPB1, KLHL40, MYOZ2, TRIM72, VCP
Column: jciinsight-10-194868-s073.pdf-2-HSPB2

Genes (15): ALDOA, ALDOC, BIN1, CA3, HNRNPDL, HSPA8, HSPB6, LMNA, PARP6, PGK1, TRIM13, UNC45B, VDAC1, VIM, YWHAG
Column: jciinsight-10-194868-s073.pdf-3-FHL1

Genes (18): ACAT1, ALB, APOBEC2, ATP1B1, CKM, CSRP3, HNRNPA2B1, HSPG2, KRT9, LARP1, MACROD1, MYL3, MYOT, PACSIN3, PDLIM3, SEMA4D, SMYD1, TNNI1
Column: jciinsight-10-194868-s073.pdf-4-Unnamed_0

Genes (19): ACADM, ATP2C1, CASQ2, CAV1, CKMT2, COL4A1, CRAT, CS, FAM53B, FLNC, HSPA5, KCNH3, KLHL41, KRT1, PDLIM5, PYGM, SGCA, SHANK1, TUFM
Column: jciinsight-10-194868-s073.pdf-5-MYL2

Genes (15): COQ8A, CYB5R1, DLAT, MYBPC2, MYH2, MYH8, NDUFS3, NDUFS7, NDUFV1, NNT, PDHA1, PDHB, RPUSD4, TPM1, UBA6
Column: jciinsight-10-194868-s073.pdf-6-FHL3

Genes (19): ACTA1, ATP2A1, ATP5F1A, ATP5F1B, ATP5PO, COXFA4, ENO1, GOT2, HELZ, IMMT, MT-CO2, MYL11, SLC25A12, SYPL2, TNNI2, UBR4, UQCRC1, UQCRC2, UQCRFS1
Column: jciinsight-10-194868-s073.pdf-7-MYH8

Genes (22): ACTN2, ATP1A4, ATP5F1C, DSP, EHD2, GOLGA3, HSPB7, JUP, KRT18, LDHB, MDH1, MYH4, MYL1, NPHP3, PDLIM5, PRKX, SRL, TMPRSS13, TPI1, TPM2, TUT1, XIRP1
Column: jciinsight-10-194868-s073.pdf-8-ACADVL

Genes (22): ACTN3, AIFM1, ARL6IP5, C2orf72, ECHS1, ENO3, GPAA1, H1-0, H4C9, HSPD1, IDH1, KRT1, KRT15, LDB3, MYH7, RTN4, SDHA, SDHB, SELENON, TMOD4, TPM3, TTN
Column: jciinsight-10-194868-s073.pdf-9-HSPA9

Genes (26): ACO2, AOC1, ATP2A2, CALR, CAPZA2, CYC1, DLD, EPHX1, FH, GYG1, HADHB, KRT10, KRT18, KRT2, KRT6A, LRRCC1, MYH1, MYOZ1, NIPSNAP2, OGDH, SLC25A11, SLC25A3, SOD2, UQCRQ, VDAC2, VDAC3
Column: jciinsight-10-194868-s073.pdf-10-NEB

Genes (14): COQ6, COX5A, ECHS1, GYS1, MPRIP, MYBPC1, MYH1, PHB2, REC8, RYR1, TNNC2, TNNT3, TTN, VDAC1
Column: jciinsight-10-194868-s073.pdf-11-Unnamed_0

Genes (5): DCN, DES, LGALS4, PPP6R1, YWHAE
Column: jciinsight-10-194868-s073.pdf-12-MYOM1

Genes (6): CREB5, MYL4, MYOM2, SAMM50, SRCIN1, TAPT1
Column: jciinsight-10-194868-s073.pdf-13-Unnamed_0

Paper: PMC12890516
